Source: Rummagene, which extracts columns of genes from supplementary tables. Genes are given as human symbols even where the study used another organism, and not in the table's order.

Genes (13): ALPP, ALPI, DHRS3, TEX19, RASA3, TACSTD2, GDPD5, ALPG, SLCO2A1, CTCF, QSOX2, SLC6A12, TSKU
Column: Supplemental_Material.pdf-3-Gene_name

Genes (22): ETV4, TEAD4, REST, RARA, XCL1, NFIC, ZBTB7A, JUN, CTCF, SIN3A, YY1, EGR1, KDM1A, CREB1, TCF12, USF1, MYC, FOXM1, MAX, RAD21, TAF1, FOXA1
Column: Supplemental_Material.pdf-4-Genomic_Feature

Paper: PMC11960465
